Source: Rummagene, which extracts columns of genes from supplementary tables. Genes are given as human symbols even where the study used another organism, and not in the table's order.

Genes (11): B3GAT1, CD8A, KIR2DL1, KIR2DL2, KIR2DL3, KIR2DS1, KIR2DS4, KIR3DL1, KIR3DL2, KLRC1, KLRC2
Column: fimmu-13-922252.nxml--Unnamed_0; DataSheet_1.docx-0-Unnamed_0
Caption: cell subsets were analyzed for the expression of the eleven NK cell receptors ( **Table 4**)  NK cell receptor expression in NK cell subsetsreceptorNKG2ANKG2CCD8CD57KIR2DL1KIR2DS1KIR2DL2/L3KIR2DL2KIR2DL3KIR2DS4KIR3DL1KIR3DL2

Paper: PMC9334850
